Paper: PMC8642543 (part 1 of 3)
Source: Rummagene, which extracts columns of genes from supplementary tables. Genes are given as human symbols even where the study used another organism, and not in the table's order.

Column: 41467_2021_27153_MOESM9_ESM.xlsx-Mitochondrial_Translation-Unnamed_5; 41467_2021_27153_MOESM9_ESM.xlsx-TCA_cycle-Unnamed_5; 41467_2021_27153_MOESM9_ESM.xlsx-FAO-Unnamed_5; 41467_2021_27153_MOESM9_ESM.xlsx-OXPHOS_-_Subs_AF-Unnamed_5; 41467_2021_27153_MOESM9_ESM.xlsx-ROS-Unnamed_5; and 11 more
Caption: six aforementioned functional classes (Reactome R-HSA) and other related pathways; matching proteins (Supplementary Data **6**)  Supplementary Data 6
Genes (185): ECSIT, CANX, PGK1, PMPCA, FAHD2A, COX19, NDUFS4, PRDX5, MRPL18, MTIF2, NDUFAF3, DECR1, UQCRB, LAP3, COQ8A, HIBCH, NDUFB11, GRHPR, HADH, UQCRFS1, ALDH2, SUCLG1, MACROD1, NDUFB4, OMA1, TUFM, FECH, SPRYD4, ALDH4A1, SCCPDH, TOMM70, NFU1, TACO1, AK3, NDUFS6, PPIF, BCS1L, FAHD1, FASTKD4, NDUFA13, HSPB1, TIMMDC1, IDH3A, ATP5PO, MCEE, UQCRC2, PDK2, CS, UQCR10, ME2, MRPS22, ABHD11, NDUFA2, NAXE, COQ3, MT-ND5, TIMM44, ABCB7, MTX2, CISD1, MECR, TIMCC, LACTB, RPS3, CYB5R3, MRPL4, ATP5F1A, ATP5PF, ATAD1, COA3, TXN2, NDUFB7, NDUFA10, MTFP1, APOO, COQ5, FUNDC2, HAGH, DLD, PARK7, ACO2, HINT2, MAOB, ALDH3A2, TST, IDH2, RAB11B, DLAT, HSD17B10, CYCS, SOD2, PARP1, PTCD3, TSFM, DHODH, DCXR, HSPE1, ACSL1, MLYCD, HSPA9, NNT, ALDH7A1, ACAA2, IARS2, ATP5F1B, ATPAF1, AGMAT, NUBPL, GATD3, NIPSNAP2, ADHFE1, HARS2, APOOL, COQ7, GSTK1, HSPD1, NDUFS2, GRPEL1, ACOT9, ALDH1B1, ACAD9, SUCLA2, L2HGDH, SHMT2, ALDH9A1, IDH3B, CLPP, MT-CO3, SAR1B, LDHD, FHL1, GCDH, HMGCL, ETFB, SLC25A12, IMMT, ATP5PD, ATP5MJ, SDHA, CHCHD3, OXSM, MTX1, HNRNPK, IDH3G, SLC25A4, NLRX1, HSD17B8, NDUFC2, HADHA, ETFDH, ETFA, IVD, TRAP1, VDAC1, MCU, MRPS27, SUCLG2, PLIN5, MRPS5, HDHD5, VDAC3, COMTD1, UQCRC1, ACAT1, ACSF2, FH, MGST3, GFM1, CPT1B, CYB5B, NDUFB5, SLC25A5, SLC25A3, ECHS1, SDHB, CKMT2, GPX4, ACSL3, YARS2, GPD2, TMEM11, HCCS, COQ9, GPX1, MDH2

Column: 41467_2021_27153_MOESM9_ESM.xlsx-Mitochondrial_Translation-matching_proteins; 41467_2021_27153_MOESM10_ESM.xlsx-DEP_-_Mitochondrial_Translation-PN-BL_DEP_ANOVA_T-TEST; 41467_2021_27153_MOESM10_ESM.xlsx-DEP_-_Mitochondrial_Translation-PH-PN_DEP_ANOVA_T-TEST; 41467_2021_27153_MOESM10_ESM.xlsx-DEP_-_Mitochondrial_Translation-PR-PH_DEP_ANOVA_T-TEST; 41467_2021_27153_MOESM10_ESM.xlsx-DEP_-_Mitochondrial_Translation-PH-BL_DEP_ANOVA_T-TEST; and 2 more
Caption: six aforementioned functional classes (Reactome R-HSA) and other related pathways; matching proteins (Supplementary Data **6**)  Supplementary Data 6
Genes (10): MRPS27, MRPS5, MTIF2, MRPL18, PTCD3, GFM1, TUFM, TSFM, MRPL4, MRPS22

Column: 41467_2021_27153_MOESM9_ESM.xlsx-TCA_cycle-matching_proteins
Caption: six aforementioned functional classes (Reactome R-HSA) and other related pathways; matching proteins (Supplementary Data **6**)  Supplementary Data 6
Genes (17): CS, IDH3A, NNT, ACO2, IDH3B, SUCLG2, FAHD1, IDH3G, SUCLG1, SUCLA2, SDHA, MDH2, FH, IDH2, ME2, DLD, SDHB

Column: 41467_2021_27153_MOESM9_ESM.xlsx-FAO-matching_proteins
Caption: six aforementioned functional classes (Reactome R-HSA) and other related pathways; matching proteins (Supplementary Data **6**)  Supplementary Data 6
Genes (25): HSD17B10, HSD17B8, MLYCD, ECHS1, ACOT9, MECR, DECR1, HADHA, GPD2, SAR1B, ETFA, ALDH3A2, ACSL3, PLIN5, CPT1B, ACSF2, GPX1, HADH, GPX4, ACSL1, ACAA2, ETFB, MCEE, HMGCL, ACAT1

Column: 41467_2021_27153_MOESM9_ESM.xlsx-OXPHOS_-_Subs_AF-matching_proteins
Caption: six aforementioned functional classes (Reactome R-HSA) and other related pathways; matching proteins (Supplementary Data **6**)  Supplementary Data 6
Genes (41): TIMMDC1, NDUFB11, UQCRB, NDUFA13, SDHA, NDUFB5, NDUFS2, ETFDH, COX19, NDUFC2, NDUFS4, ACAD9, SDHB, ETFA, UQCRFS1, ATPAF1, CYCS, ATP5MJ, NDUFA2, COA3, ATP5F1A, NDUFAF3, ETFB, MT-ND5, UQCR10, NDUFS6, UQCRC2, ATP5PO, ATP5PD, NDUFB7, NDUFB4, TACO1, NUBPL, ATP5PF, TRAP1, ATP5F1B, BCS1L, MT-CO3, UQCRC1, NDUFA10, ECSIT

Column: 41467_2021_27153_MOESM9_ESM.xlsx-ROS-matching_proteins; 41467_2021_27153_MOESM10_ESM.xlsx-DEP_-_ROS-PN-BL_DEP_ANOVA_T-TEST; 41467_2021_27153_MOESM10_ESM.xlsx-DEP_-_ROS-PH-PN_DEP_ANOVA_T-TEST; 41467_2021_27153_MOESM10_ESM.xlsx-DEP_-_ROS-PR-PH_DEP_ANOVA_T-TEST; 41467_2021_27153_MOESM10_ESM.xlsx-DEP_-_ROS-PH-BL_DEP_ANOVA_T-TEST; and 2 more
Caption: six aforementioned functional classes (Reactome R-HSA) and other related pathways; matching proteins (Supplementary Data **6**)  Supplementary Data 6
Genes (6): GPX4, SOD2, GPX1, TXN2, PRDX5, CYCS

Column: 41467_2021_27153_MOESM9_ESM.xlsx-Protein_Folding-matching_proteins; 41467_2021_27153_MOESM10_ESM.xlsx-DEP_-_Protein_Folding-PN-BL_DEP_ANOVA_T-TEST; 41467_2021_27153_MOESM10_ESM.xlsx-DEP_-_Protein_Folding-PH-PN_DEP_ANOVA_T-TEST; 41467_2021_27153_MOESM10_ESM.xlsx-DEP_-_Protein_Folding-PR-PH_DEP_ANOVA_T-TEST; 41467_2021_27153_MOESM10_ESM.xlsx-DEP_-_Protein_Folding-PH-BL_DEP_ANOVA_T-TEST; and 2 more
Caption: six aforementioned functional classes (Reactome R-HSA) and other related pathways; matching proteins (Supplementary Data **6**)  Supplementary Data 6
Genes (5): HSPE1, TRAP1, TIMM44, HSPA9, HSPD1

Column: 41467_2021_27153_MOESM9_ESM.xlsx-CoQ_e-_donors-matching_proteins; 41467_2021_27153_MOESM9_ESM.xlsx-Fig_S3c_-_cluster_distribution-CoQ_e-_donors; 41467_2021_27153_MOESM10_ESM.xlsx-DEP_-_e-_donors-PN-BL_DEP_ANOVA_T-TEST; 41467_2021_27153_MOESM10_ESM.xlsx-DEP_-_e-_donors-PH-PN_DEP_ANOVA_T-TEST; 41467_2021_27153_MOESM10_ESM.xlsx-DEP_-_e-_donors-PR-PH_DEP_ANOVA_T-TEST; and 3 more
Caption: six aforementioned functional classes (Reactome R-HSA) and other related pathways; matching proteins (Supplementary Data **6**)  Supplementary Data 6
Genes (6): ETFDH, DLD, GPD2, L2HGDH, DHODH, IVD

Column: 41467_2021_27153_MOESM9_ESM.xlsx-Cristae_Formation-matching_proteins
Caption: six aforementioned functional classes (Reactome R-HSA) and other related pathways; matching proteins (Supplementary Data **6**)  Supplementary Data 6
Genes (14): ATP5PD, ATP5PF, TMEM11, OMA1, APOOL, APOO, IMMT, HSPA9, ATP5F1A, MTX2, ATP5F1B, ATP5PO, MTX1, CHCHD3

Column: 41467_2021_27153_MOESM9_ESM.xlsx-Fig_S3c_-_cluster_distribution-TCA_cycle; 41467_2021_27153_MOESM10_ESM.xlsx-DEP_-_TCA_cycle-PN-BL_DEP_ANOVA_T-TEST; 41467_2021_27153_MOESM10_ESM.xlsx-DEP_-_TCA_cycle-PH-PN_DEP_ANOVA_T-TEST; 41467_2021_27153_MOESM10_ESM.xlsx-DEP_-_TCA_cycle-PR-PH_DEP_ANOVA_T-TEST; 41467_2021_27153_MOESM10_ESM.xlsx-DEP_-_TCA_cycle-PH-BL_DEP_ANOVA_T-TEST; and 2 more
Caption: six aforementioned functional classes (Reactome R-HSA) and other related pathways; matching proteins (Supplementary Data **6**)  Supplementary Data 6
Genes (16): SDHB, MDH2, IDH3G, ACO2, SUCLG1, IDH3B, IDH2, SDHA, IDH3A, FAHD1, SUCLA2, CS, SUCLG2, DLD, FH, ME2

Column: 41467_2021_27153_MOESM9_ESM.xlsx-Fig_S3c_-_cluster_distribution-FAO; 41467_2021_27153_MOESM10_ESM.xlsx-DEP_-_FAO-PN-BL_DEP_ANOVA_T-TEST; 41467_2021_27153_MOESM10_ESM.xlsx-DEP_-_FAO-PH-PN_DEP_ANOVA_T-TEST; 41467_2021_27153_MOESM10_ESM.xlsx-DEP_-_FAO-PR-PH_DEP_ANOVA_T-TEST; 41467_2021_27153_MOESM10_ESM.xlsx-DEP_-_FAO-PH-BL_DEP_ANOVA_T-TEST; and 2 more
Caption: six aforementioned functional classes (Reactome R-HSA) and other related pathways; matching proteins (Supplementary Data **6**)  Supplementary Data 6
Genes (21): HSD17B10, ACSL3, PLIN5, MCEE, ACSL1, CPT1B, ETFB, ALDH3A2, ACAA2, ACOT9, ECHS1, MLYCD, ETFA, HADHA, HMGCL, ACAT1, ACSF2, HADH, HSD17B8, MECR, DECR1

Column: 41467_2021_27153_MOESM9_ESM.xlsx-Fig_S3c_-_cluster_distribution-OXPHOS_-_Subunits; 41467_2021_27153_MOESM10_ESM.xlsx-DEP_-_OXPHOS_subunits-PN-BL_DEP_ANOVA_T-TEST; 41467_2021_27153_MOESM10_ESM.xlsx-DEP_-_OXPHOS_subunits-PH-PN_DEP_ANOVA_T-TEST; 41467_2021_27153_MOESM10_ESM.xlsx-DEP_-_OXPHOS_subunits-PR-PH_DEP_ANOVA_T-TEST; 41467_2021_27153_MOESM10_ESM.xlsx-DEP_-_OXPHOS_subunits-PH-BL_DEP_ANOVA_T-TEST; and 2 more
Caption: six aforementioned functional classes (Reactome R-HSA) and other related pathways; matching proteins (Supplementary Data **6**)  Supplementary Data 6
Genes (26): NDUFB4, SDHA, NDUFS2, UQCRFS1, ATP5PO, ATP5MJ, SDHB, NDUFS4, UQCRC1, NDUFC2, ATP5PF, ATP5F1A, NDUFB7, MT-CO3, NDUFA2, MT-ND5, ATP5F1B, ATP5PD, NDUFB5, NDUFA10, UQCR10, NDUFS6, UQCRC2, UQCRB, NDUFA13, NDUFB11

Column: 41467_2021_27153_MOESM7_ESM.xlsx-Normalised_Mito_Scaled_Intensit-EnsemblGeneID; 41467_2021_27153_MOESM7_ESM.xlsx-Normalised_mito_linear_intensit-EnsemblGeneID
Caption: normalisation (VSN) (see Methods section for more detail). This resulted in the retention of **4**  Supplementary Data 4
Genes (479): PDF, PDHA1, NAXE, SPG7, FIS1, NDUFB4, ATP5PO, MRPL24, HAX1, HADHB, COX7A1, MCCC1, COA1, GLUD1, NDUFS1, L2HGDH, ACADS, FAHD2A, MRPS35, FAM162A, GPX1, HIGD1A, CLPB, LRPPRC, OCIAD1, MRPL12, PCCA, PLGRKT, COMTD1, OGDH, APOO, ACSS1, MFN2, TIMM21, MPC2, IMMT, MAOB, ACO2, NDUFA9, NDUFB2, SSBP1, BCKDK, COX7C, MTFP1, AGMAT, GPD2, BCL2L13, NDUFB7, ALDH4A1, CANX, COQ8A, UQCRC2, ALDH6A1, NDUFB11, PDPR, SFXN4, MRPL11, CYB5R3, GPX4, NLRX1, C8orf82, COA5, ALDH9A1, NDUFB8, ATP5F1B, ARMC1, NDUFA6, SLC25A11, ABCB7, PRKACA, KGD4, TIMCC, TIMM44, MRPS26, CHCHD4, TMEM11, PLIN5, GADD45GIP1, C1QBP, RTN4IP1, CCDC51, ACSL3, ACSL1, SCP2, MTX2, BCKDHA, ATP5IF1, BDH1, MAVS, MCAT, PTRH2, PRDX5, OMA1, MSRB2, CISD1, SIRT3, TIMM9, MRPL13, NNT, ISCA2, GSTZ1, MMAA, MRPL4, ACOT9, PTCD3, ALDH5A1, ETFA, TOMM40, UQCRC1, NDUFS3, NDUFA3, PDHX, SIRT5, MRPL15, FH, COX6B1, CALR, SMDT1, SQOR, HIBADH, NMNAT3, NDUFS4, SUCLA2, D2HGDH, TIMMDC1, LACTB, HNRNPK, MRPS22, NDUFS2, MCEE, HARS2, DHTKD1, LETM1, NDUFV1, SUCLG1, NDUFAF2, DBT, PARK7, MRPL10, SARS2, HADHA, ENDOG, COA6, AGK, TST, HDHD5, GCSH, MRPL39, NDUFAF7, HIBCH, TIMM13, MRRF, PRDX3, ECH1, KARS1, MRPS18A, HSPA5, MRPS27, SAR1B, HSPD1, TMEM126A, MECR, PPIF, NAXD, ACADM, OXSM, MRPL48, PNPT1, TRAP1, GRPEL1, CKMT2, DNM1L, BCO2, COX5B, CYC1, UQCRFS1, COX5A, ATPAF2, IARS2, NDUFB3, MCU, TOMM70, ATAD3A, CBR4, MRPL44, TSFM, GATD3, CLPX, PYURF, LAP3, ATP5PD, PPA2, MRPL43, PTPMT1, ECHDC3, FHL1, ECHS1, MRPS15, MACROD1, ALDH2, DLAT, HSPB1, SLC25A5, NDUFAB1, NDUFS6, ACAD8, NDUFA11, NDUFA5, ACAT1, ECHDC2, HK1, MRPL2, SLC25A20, SLC25A24, ME2, AIFM1, NDUFA10, PDK2, GUF1, SLC25A3, CLIC5, UQCC1, DECR1, SLC25A6, ETHE1, IDH2, TUFM, OPA1, ECI1, CLPP, MRPL23, SAMM50, GHITM, SUPV3L1, QDPR, COQ5, MICU2, ATP5ME, IDH3B, NDUFB1, AKR7A2, UQCRH, MRPL50, DGLUCY, FUNDC2, NDUFC2, UQCR10, FAHD1, MRPL41, NDUFB6, AK3, ATPAF1, ISOC2, MRPL37, SYNJ2BP, PMPCB, ACADVL, CPT2, PHB1, MTIF2, FECH, TRMT10C, HSD17B10, SLC25A4, NDUFS5, TACO1, LDHD, COX11, DARS2, MRPL47, RAB11B, MRPS9, HTRA2, DLST, PGK1, GSTK1, MRPL1, ALDH1B1, MTX1, NDUFAF3, APOOL, CHCHD2, MRPL49, IBA57, NIPSNAP2, HSDL1, MRPL20, LYRM7, COQ3, CPT1B, MMUT, MRPS2, FASTKD4, GPT2, COQ10A, PARP1, ATP5MF, ATP5MG, ECSIT, COX4I1, DMAC2L, ATP5F1A, CYP27A1, PDHB, BCS1L, SDHA, TXNRD2, TMEM65, SURF1, PISD, MLYCD, NDUFA13, MRPL28, COQ9, HADH, GRSF1, MRPS34, COX19, ALDH3A2, NUDT19, HMGCL, COX15, HSDL2, ATP5F1C, ACAA2, P4HB, AUH, COX6C, NDUFV2, PITRM1, ABHD10, IDH3G, COX17, DHODH, IDH3A, ATP5PF, SFXN1, MRPL16, EARS2, DNAJA3, MDH2, MRPL3, ABHD11, PAM16, TIMM50, ACSF2, MICU1, CYCS, BCKDHB, MPC1, TOMM22, PMPCA, GSR, HSPA9, MTCH2, MRPS31, DNAJC11, MRPS7, ATAD1, SUCLG2, UQCRB, NDUFB5, PHB2, PGAM5, SCO1, ACAD9, MRPS11, SDHC, PCCB, TIMM10B, CHCHD3, HCCS, VDAC2, NFU1, COQ7, NDUFA12, MRPL18, MRPL40, OPA3, MCCC2, MRPL46, HSPE1, TXN2, COXFA4, COQ6, NDUFS8, GFM1, ACADSB, BCAT2, TFAM, TMLHE, SPRYD4, NDUFS7, TIMM10, COX6A2, SHMT2, NDUFB9, MRPL22, DIABLO, PPTC7, POLDIP2, VDAC3, ETFDH, DLD, MRPS25, MRPL17, RIDA, COX7A2L, CISD2, IVD, CLYBL, SDHB, GLRX5, SLIRP, CS, NDUFV3, OXA1L, NDUFAF4, RPS3, COX7A2, TMEM70, PDP1, MIPEP, MRPL38, CRAT, NDUFAF6, MRPL14, NDUFA8, YARS2, NFS1, LONP1, UQCRQ, MRPS17, SLC25A12, MGST3, SLC25A42, COA3, HAGH, ISCU, MRPS23, MFF, THNSL1, MRPL19, GRHPR, NUBPL, AKAP1, ATP5MK, OXCT1, GOT2, SLC25A46, AFG3L2, AK2, LAMC1, DAP3, MRPS5, ALDH7A1, CYB5B, ATP5PB, ETFB, CMC1, PTGES2, FAM185A, ATP5F1D, HINT2, RMDN1, UQCC2, DCXR, STOML2, SCCPDH, GCDH, ADHFE1, ECHDC1, NDUFB10, MYH9, NDUFA2, ECI2, CCDC127, TIMM8A, CRYZ

Column: 41467_2021_27153_MOESM7_ESM.xlsx-Normalised_Mito_Scaled_Intensit-Gene_Name; 41467_2021_27153_MOESM7_ESM.xlsx-Normalised_mito_linear_intensit-Gene_Name
Caption: normalisation (VSN) (see Methods section for more detail). This resulted in the retention of **4**  Supplementary Data 4
Genes (498): ECSIT, SIRT5, PRKACA, MRPL40, NDUFA5, AUH, ALDH9A1, ATP5PD, L2HGDH, NDUFA6, TST, ALDH7A1, PCCB, NDUFB9, LYRM7, TIMM21, PYURF, GPX1, CISD1, NDUFS8, HIBCH, OPA3, MGST3, NFU1, ISCA2, PRDX3, LRPPRC, MRPS17, UQCRB, MT-ND5, KGD4, NDUFB4, ACOT9, GSR, MECR, COX11, ACSL1, STOML2, PPTC7, MT-ND2, SLC25A42, TXNRD2, RTN4IP1, SLIRP, TIMM44, FIS1, MRPS31, ACADM, TMEM11, MRPL28, SCCPDH, PDK2, DHTKD1, C1QBP, NDUFA12, SAR1B, OMA1, OXCT1, DAP3, NAXE, PTPMT1, MFF, GUF1, NNT, RAB11B, ALDH3A2, DNM1L, MRPL47, MRPL14, FAHD1, CALR, LETM1, SLC25A11, MRPL11, HCCS, DHODH, TIMM9, HSPE1, TMEM70, GHITM, MCU, CS, MRPL45, COX6A2, SLC25A20, ARMC1, COX7C, ABHD11, PTRH2, MRPL15, MLYCD, ABHD10, NDUFA11, ATAD3A, RMDN1, COX6B1, ATP5ME, CLPP, MAOB, HADH, MRPS34, GPD2, ATP5MF, BCKDK, SDHA, TFAM, ATP5MK, P4HB, DMAC2L, HADHA, GCSH, ACO2, COQ7, PHB1, COX17, SDHC, ALDH5A1, TRMT10C, PLGRKT, MTX2, MRPS9, MCAT, NDUFC2, MRPS7, HIGD1A, UQCC2, DECR1, RPS3, PPA2, TUFM, ETFA, ACADVL, MRPS18B, DARS2, HSD17B10, COX15, UQCRC2, SPRYD4, COX7A2, MYH9, MAVS, ACADS, AFG3L2, SARS2, MRPS11, MTCH2, GSTK1, ETFB, COA1, AKAP1, MRPL17, SIRT3, UQCRC1, NDUFS7, DNAJA3, PARP1, UQCRQ, PMPCB, ECHDC2, SHMT2, CPT1B, MRPS27, OGDH, SLC25A6, CYCS, COMTD1, NDUFAF4, ISCU, TMLHE, FHL1, CISD2, GATD3, MRPL22, HDHD5, IVD, GRHPR, MRPL3, CLPB, COX7A1, RIDA, BCO2, MRPS25, FAHD2A, ATP5PO, NLRX1, FAM162A, PDPR, MCEE, ME2, MDH2, NDUFB10, CCDC127, HSPA9, D2HGDH, CBR4, PMPCA, PDHX, GCDH, NDUFV2, OXSM, IDH3G, LAMC1, MPC2, ETHE1, ACAD8, APOO, MTX1, TOMM40, MRPS23, SDHB, TOMM70, PARK7, ATP5F1C, NUBPL, NDUFB5, VDAC1, NDUFB6, CANX, NDUFA13, ATP5F1B, NFS1, PHB2, UQCRH, SPG7, DBT, NDUFAF7, HMGCL, ACAT1, TIMM10, TIMM50, MRPL23, BCS1L, BCKDHB, CPT2, MRPS22, NDUFAB1, APOOL, MRPS35, VDAC3, MICU1, HSDL2, FH, LONP1, MRPL20, NDUFB2, MRPL37, NDUFV1, GFM1, NMNAT3, PTCD3, PNPT1, NDUFB8, ISOC2, NDUFA2, FAM185A, HNRNPK, VDAC2, UQCRFS1, FECH, NDUFA3, GLRX5, NDUFB3, ACAD9, ECHDC1, MRPL39, AGMAT, MT-CO1, MRPS18A, MFN2, PTGES2, DGLUCY, SUPV3L1, TIMCC, COQ3, ECI1, NDUFB11, ACSF2, MPC1, HSPD1, COQ9, GRPEL1, BDH1, NDUFAF6, PPIF, PISD, COA5, HK1, SLC25A24, HIBADH, HSD17B8, MTARC2, KARS1, C8orf82, TACO1, MRPS5, TIMM10B, CHCHD3, ATP5MJ, GPT2, CLYBL, MIPEP, COQ8A, MRPL43, CKMT2, TXN2, COA6, ETFDH, AK2, UQCC1, DNAJC11, UQCR10, TIMM23, MMAA, OXA1L, HARS2, COX19, MICU2, CHCHD4, MRPS26, MRPL49, BCAT2, DIABLO, ALDH2, MRPL48, NUDT19, GOT2, BCL2L13, MT-ND1, NDUFB7, FASTKD4, ATP5F1D, ENDOG, ALDH1B1, MRPL41, DLD, ATPAF2, MRPS15, AIFM1, HTRA2, COX5B, PGAM5, GRSF1, IDH3A, SOD2, ECHDC3, HSPA5, CCDC51, TIMMDC1, PGK1, AKR7A2, HSDL1, NDUFS5, PCCA, NDUFV3, GADD45GIP1, ACAA2, CYB5R3, SYNJ2BP, MRPL13, NDUFA7, SLC25A3, TRAP1, ADHFE1, SLC25A4, NDUFB1, PAM16, SUCLG1, CMC1, QDPR, COX6C, DLAT, PITRM1, ECI2, SURF1, TOMM22, MCCC1, NDUFA9, NDUFAF3, CYC1, MT-CO3, HINT2, CLIC5, MRPL38, CISD3, SLC25A5, IBA57, ATAD1, LDHD, NDUFAF2, SQOR, PDHB, PDF, OPA1, NDUFA8, MTFP1, ECH1, MT-ND4, TMEM65, CRYZ, ACSL3, NDUFS2, CRAT, MRPL19, NDUFS4, SLC25A12, CYP27A1, ATP5PF, IDH2, IARS2, ATPAF1, SUCLA2, COQ10A, COA3, HADHB, SCP2, OCIAD1, PDHA1, DLST, SLC25A46, GPX4, MT-ATP8, MRPL24, MRPL4, ECHS1, MRPL2, COX7A2L, MRPL1, HAGH, ATP5IF1, COQ5, TIMM8A, HSPB1, MRPL44, CLPX, SFXN1, GSTZ1, NDUFS1, COXFA4, ACADSB, GLUD1, PLIN5, ALDH4A1, MRPL12, BCKDHA, MCCC2, IMMT, MRPL10, MRRF, ALDH6A1, MT-CO2, PDP1, MRPL16, SUCLG2, THNSL1, MRPL46, YARS2, SAMM50, TIMM13, TSFM, AK3, EARS2, COX5A, SFXN4, MT-ATP6, ACSS1, COQ6, AGK, POLDIP2, NDUFA10, MRPS2, LACTB, MMUT, FUNDC2, ATP5F1A, NDUFS6, CYB5B, PRDX5, SCO1, MACROD1, SMDT1, ATP5MG, COX4I1, HAX1, ATP5PB, NDUFS3, NIPSNAP2, CHCHD2, TMEM126A, MRPL18, IDH3B, LAP3, SSBP1, NAXD, MSRB2, MTIF2, MRPL50, ABCB7, DCXR

Column: 41467_2021_27153_MOESM6_ESM.xlsx-All_proteins_linear_intensity-Symbol
Caption: or the Integrated Mitochondrial Protein Index (IMPI; Known and Predicted Mitochondrial)29 databases (Supplementary Data **3**)  Supplementary Data 3
Genes (1333): FABP4, TOMM70, AASS, VIM, HBD, DHRS7, CAPN1, NDUFA3, TIMM8B, NDUFV3, MRPL9, MRPS16, D2HGDH, IMPA1, RPS24, ABHD10, EIF4G1, LDHB, LETMD1, SPRYD4, BCAP29, PRDX1, MGST3, SLC16A1, MRPL34, ADD2, OLA1, MLEC, PPIF, MYLK2, FBN1, DNM1L, MRPL12, TPI1, FN1, MRPS25, MRPS28, NDUFS4, TRIM72, MRPL24, RDH13, RAB24, FXR1, ETHE1, FLOT2, IGL, MRPL53, PA2G4, PTPMT1, CAMK2B, NUBPL, UQCRC2, MRPS35, NRAP, BDH1, ECI1, DDX1, RNH1, SLC25A3, ALDH3A2, SRL, GLO1, TNNT3, GYG1, FLNB, ALDH2, ITIH1, NDUFA7, TIMM8A, PREB, HSD17B8, RAB18, SSBP1, CDS2, ETFA, HDHD5, APOOL, JAGN1, ALDH6A1, MDH1, GFM1, TIMM10, ATP5F1A, MYH2, MYL2, DGLUCY, FECH, P4HB, STOM, CACNB1, EEF1B2, CRIP2, RPL17, PKM, MRPL27, CACNG1, MRPL1, MFN2, MRPL44, SLC30A9, TIMM9, FBP2, PHPT1, BCL2L13, COX19, CNBP, OGN, CFL1, FLNA, GPI, HSD17B10, LANCL1, MRPL13, PDP1, MRPL10, RYR1, ACSF2, MYH14, ATP5F1D, RPSA, RPL18A, MT-ND2, WDR1, EARS2, ADH1B, PRR33, NDUFB5, RAB5A, EHBP1L1, MSN, ADD1, SRPRB, GNG12, PRDX6, ACTN1, RPL15, COX17, SYNE2, RAB7A, OGDH, MAOA, IDI1, FABP3, FXN, DHRS4, PPIA, TMA7, CLTC, MLIP, MMUT, RPS23, GRPEL1, TMLHE, PERM1, RPLP2, MYOM3, NUDT19, GNAI2, HRG, METAP1, REEP5, MAP2K1, CAV1, RPS18, MRPS5, MRPS9, CFH, MAPRE2, HMGB2, CLPP, EEF1G, TMOD4, MTHFD1, NADK2, PTGES2, LSS, CCDC127, PADI2, PRELP, ATP2B2, ARHGDIA, GPX4, LAMTOR1, CYC1, DES, MRPL22, PHB1, MT-ND5, ADSS1, GPD2, TMEM205, GOT2, PLXNC1, PHYH, SPTBN1, FHL1, MYL6B, MRPL20, DPYSL3, ATPAF2, RPS3, SLC16A3, ACAD9, EIF5, COA3, MRPS2, HSPD1, FITM1, SGCB, FAM162A, COX6A2, TNNI2, RPL27, ATP5PF, MTIF2, CDC42, ATP2A2, ADPRHL1, UCP3, MPZ, RPS15, CTSG, MRPL15, FARSB, ATAD1, HSPA9, C1QBP, CS, PPP1R3A, APOBEC2, MRPS18A, ETFB, PARVB, YWHAZ, DAG1, CLIC5, RPS28, PFKM, FKBP1A, KGD4, NAXD, COX7A2, TIMM29, TUBB8, RPL34, STT3B, RPL36, MUL1, ESYT1, SLC25A26, ACSF3, HLA-B, ACOT2, NDUFB10, MIMS1, HLA-A, MYL1, MRPS10, MRPS30, ATP5PB, RPL19, ATP5IF1, IARS2, HACD1, FN3K, DNAJC19, CLPX, CES2, SMC1A, RPL3L, SARS2, AKR1B1, MFF, TMEM109, MICU2, UNC45B, LAMA2, LUM, CASQ2, DHRS7B, COQ5, HINT2, HSPA2, DARS2, UBE2M, MYOZ2, MRPL38, RPP14, COL15A1, SUCLG1, AFG3L2, CISD3, TNNC1, SMYD1, MYOM2, MIF, MTARC2, MTFP1, LMNA, HSDL2, RPL35A, TMT1A, BCAT2, KIF5B, MYOZ1, MRPS17, OPA3, RTRAF, CAT, NDUFAF6, GDI2, NES, GOT1, CAB39, FDXR, PHKB, ABLIM2, CKAP4, NDUFB9, NDUFA11, HIGD2A, TXNL1, TUFM, PLG, RPS5, UQCC6, PCYOX1, COL6A2, MRPL50, DNM2, NDUFA2, TMEM11, NAXE, DNAJA3, CD81, RPL38, CSTB, SPTB, NDUFAF2, UQCC2, RPS7, RPL18, ATP1A2, CAMK2A, VWA8, FKBP3, NDUFS1, MRPS27, CD59, SUCLA2, ACTN2, EDF1, FLNC, PGK1, PLIN2, MYOT, CA14, RPL31, KPNA3, GUF1, BCAP31, AK3, CRAT, HSPA5, PRKAA2, SLC25A15, COL3A1, LMAN1, PKD1, SIRT3, PRKAB2, RDH14, ACTG1, PIN4, ACADSB, ECSIT, CKM, DNAJB1, FH, TBC1D17, FGG, CAND2, CISD2, MTIF3, YBX1, GPX1, SPTA1, DHODH, ACSS1, DMTN, NEB, AK1, HSPE1, RPS17, BZW2, CYB5R1, RPS9, MPST, OXCT1, MLYCD, BANF1, RPN1, KPNB1, ISOC2, PDIA6, ENO3, CYCS, H4C1, BIN1, BCKDK, RTN4IP1, MRPL46, PPP2R1A, ACSS3, ABCB8, MAP2K6, LAMC1, UQCC1, PDCD6IP, ATPAF1, SKP1, RPS12, RPL7A, RACK1, SIRT5, EIF2S1, MRPS33, MCU, ATP5PO, STX4, COA5, NTPCR, OPA1, APEX1, MRPL3, MRPS24, TPT1, CMC1, CYP27A1, LIMCH1, COBL, TUBA4A, GPD1, TOMM40L, KLHL41, NDRG2, C3, ATP5F1B, MYL11, GNB2, CMBL, SCP2, OXA1L, BSG, PPIB, RPL23, ACSL1, UGP2, PISD, PRKAG1, EPHX1, TLN1, SUCLG2, HSD17B12, TMEM43, EIF3J, NIPSNAP1, PDHA1, ATP5ME, PEBP1, ATP5MK, DHRS7C, TAGLN, CPT2, BGN, ALDOA, UBE2L3, SLC35A4, ANK1, CAPN3, CTTN, MRPL45, BPHL, LRRC20, ME2, PURA, HAX1, MYH13, ELOC, TMCO1, ANXA7, LACTB, ACADM, CORO6, ACTR3, MT-ATP8, DMAC2L, ACAA2, RDX, NFU1, BCKDHA, TRAP1, CRYAB, HARS2, ATP2A3, PRG2, MTFR1L, ARMC1, UQCRQ, PRKAR1A, PHB2, LYRM7, PGM1, NDUFAF1, USO1, CD36, ACTN3, COX5A, MDH2, CFL2, EEF1D, MRPL11, ASS1, MRPS7, RHOT1, SERPINA1, SLC27A1, RPL37A, APOC1, EMD, SPG7, PLGRKT, PARK7, CYB5A, LAP3, ENO1, SPR, ILK, NDUFA10, UNG, CBR1, MMAA, MRPL28, RPN2, COL1A1, SCO1, VTN, ALDH5A1, MACROH2A1, RPS20, HNRNPA1, RPL28, MRPL43, MPP1, C1QC, LRPPRC, LMNB2, ENDOD1, SH3BGR, LETM1, PGRMC2, PLIN3, PSAP, RPS14, COL4A2, MYBPH, NARS1, HNRNPA3, TIMCC, COL6A1, GAPDH, MPC1, RAB5B, H3C1, MTX1, MICU1, MYH4, FGA, AKAP1, FERMT2, MYH7, MT-CYB, SLC25A5, CACNA1S, WARS2, TMED10, TAGLN2, NPM1, STAU2, NDUFB8, TGFBI, COX5B, TF, MCEE, PPA2, SLC25A4, SCARB2, C6orf136, SCCPDH, ACSL3, COMTD1, PDF, GSTP1, DNAJA2, PDAP1, SDHB, ACAT1, SERPINF1, HBA1, PTCD3, UQCC4, TSPO, BNIP3, HIBCH, STBD1, KLHL31, ASAH1, CUTC, NDUFA12, SND1, XIRP1, RPL5, CALR, NDUFB11, ACOT1, ETF1, EZR, DNAJB4, FOXRED1, HBB, KLHL40, MRPL17, APOA2, SELENOW, ENDOG, MRPL40, MAP2K3, MYH3, FDX1, ERLIN2, MYL3, ALDOC, CA3, PARP1, CACNA2D1, MRPS11, RPL10A, MRPL23, FIS1, TATDN1, ATP1B1, VDAC2, CHCHD4, JSRP1, KTN1, FHOD1, PALM2AKAP2, NDUFAF7, IBA57, CTSD, SDR39U1, SHMT2, MICOS13, CMYA5, FLOT1, COX7A1, NT5C3A, RCC1L, MIPEP, COMT, SDHA, GRHPR, ACTC1, MTX2, THEM6, HHATL, CMA1, HADH, SFXN1, QDPR, GATM, RPS13, CNP, CAPZB, PRKCSH, PSME1, TPM1, SLC25A12, COL6A3, CRYZ, FASTKD2, NDUFB6, APOH, CSDE1, VDAC1, RPS4X, NDUFB3, CEP70, DSTN, PYGM, GLRX5, PCLO, FGB, SLC25A24, MYL4, RMDN1, SNX3, DYSF, TOMM20, PRDX2, HRC, NIBAN1, SYNM, TIMMDC1, GLRX, C8orf82, DTNA, COQ3, CHSY3, SLC25A11, TFAM, COA4, SURF1, COX15, ISCU, LGALS3, PYGB, PCCB, GRSF1, PDK4, MYBPC2, MCCC2, RPL6, FBLN5, AMPD1, C4BPA, BCS1L, IDH3G, AGPS, BCO2, MAPT, NDUFA5, PGAM2, F12, HCCS, CLYBL, SLC4A1, MRPL41, LDHA, RRBP1, OCIAD1, RPL22, CUL5, CALU, UQCR10, ACOT13, MAP4, GYS1, RALA, CAMK2G, ATP5MF, MAOB, PRKRA, PTPN1, MT-CO2, CARD19, YWHAB, GCDH, COX7A2L, TRDN, MYH11, SURF4, SVIL, RAB9A, DMD, RHAG, CSE1L, LDB3, SFXN3, TIMM44, PLIN4, SYNPO, JPH2, PCMT1, ACADVL, SLC2A4, TTN, ACTB, CYB5R3, SLC25A13, RTN2, CSRP1, FAM185A, MRRF, SGCA, RPS6, MIMS2, NARS2, MYL6, ECHS1, UBE2V1, PRDX5, AK2, PGAM5, STOML2, ECH1, DMAC1, SLMAP, PDLIM5, CTSB, MMGT1, MCAT, GSTO1, SUB1, RAB5C, MRPS18B, VAPA, MT-CO1, MYPN, ACAD8, EIF3K, PAM16, SCO2, CIRBP, TMEM126A, RPS2, COXFA4, CMC2, HSP90B1, RPS16, SERBP1, SAR1B, CCDC51, CLPB, NDUFA9, NDUFAB1, COQ8A, PPTC7, YARS2, VCP, NDUFS7, NDUFAF3, MTPAP, ACOT9, IMMT, MRPL32, PLIN5, TNNC2, NDUFB1, HMGCL, RPL30, MYH8, H1-5, ROMO1, LDHD, SMTNL2, GSTM2, RSU1, DCXR, MTCH1, DDOST, HSDL1, GPD1L, MRPL48, NDUFA13, SLC2A1, TPP1, SLC37A4, HADHB, EHD1, MYOZ3, YBX3, TNXB, NUCLEOLIN, SYNPO2L, ATP5PD, ACTBL2, CISD1, ACTA1, ERP29, MRPL39, TMX2, MYH15, HSPG2, ACAA1, SAMM50, HSD17B4, PACSIN3, SMDT1, RPS10, OXSR1, RPL3, DYNC1H1, HNRNPK, TIMM50, FHL3, RPL21, SBDS, UQCRH, HSPB7, ALDH1B1, ANKRD2, NT5C1A, NDUFA8, EPB42, PDLIM1, CHDH, IGFN1, CAVIN1, OMA1, LMO7, COX7C, VCL, SMIM12, TNS1, RPL10, ABCB7, SGCD, SNTA1, YWHAE, PDHB, TMOD1, MRPL19, TRIM25, RAB10, SOD2, CA2, COQ9, RAB1A, COA6, ABHD11, CARS2, CAND1, PECAM1, NDUFB2, GSTK1, MRPS15, PYURF, RPL24, RPL27A, TOMM40, DNAH7, DCD, AAMDC, RPS11, RPS25, HADHA, SPTAN1, MATR3, HIGD1A, MICOS10, PTGR3, APOO, UQCRB, COL4A1, NID1, ECI2, RAB14, CBR4, H3C15, MT-ATP6, SSPN, IDH3A, GSTZ1, MRPL55, SFXN4, LMCD1, EPB41, ANXA6, CYB5B, EPRS1, FASTKD4, EEF1A2, HSPB1, RAN, MAP2K2, RIDA, CD38, MRPS31, AGK, TIMM17B, RBM3, IDH3B, RPL32, H1-0, NDUFAF4, KNG1, SQOR, HNRNPD, RCSD1, RYR2, S100A10, CAP2, MRPS22, TIMM10B, S100A1, NDUFAF5, AKR7A2, SLC25A20, RPL14, RPL8, PMPCB, ATP2A1, MRPL18, SERPINH1, RPS8, GANAB, PCCA, PDIA3, PCBD2, EEF2, MSRB2, HLA-C, MPC2, PDPR, RPL11, CD44, NDUFV2, GAMT, NIPSNAP3B, DBT, NIPSNAP2, GPT, SUPV3L1, RPL4, HSPB8, AHSG, COX4I1, COQ10A, SPEG, GSR, CKMT2, MYO1C, CHCHD1, UQCRC1, DPYSL2, SDHC, CAPZA2, NDUFA6, MCTS1, CA1, PPOX, MACROD1, SNCA, MAP3K20, ECHDC3, CASQ1, NIT2, GATD3, MYBPC1, PDK2, MRPL47, PTRH2, PRODH, TST, CPT1B, OBSCN, CHCHD3, TECR, NNT, AGL, BAG3, PITRM1, LAMB2, ACYP2, DNAJB6, RTCB, AGMAT, RPUSD4, HSP90AA1, RPL7, FAHD1, DNAJC11, MRPS23, ALPK3, MRPS26, PDHX, AHNAK, JPH1, VAT1, CAPZA1, HSPA8, SLC25A42, BTF3L4, LYZ, COX11, MYH6, MRPL37, MT-ND1, ERI3, STAC3, GHITM, CPA3, TMEM38A, POLDIP2, RPLP1, ASPN, PBXIP1, MRPL16, HINT3, UBR4, MRPL30, L2HGDH, LRRC47, NDUFA1, PCK2, CILP, GNB1, RAB21, MRPL58, SYNPO2, SLC25A46, NFS1, SNTB1, SLC41A3, RAC1, HNRNPA2B1, S100A6, RPS21, HDHD3, DNAJA4, COL1A2, RPL9, RPL26, PRKCQ, PDLIM3, HAGH, MRPL2, MRPS12, LONP1, DECR1, RPL23A, MCCC1, NDUFB7, VAPB, FUNDC2, MFAP5, UBXN4, MRPL4, COQ6, ECHDC2, VDAC3, HIBADH, SYPL2, MYOM1, TMEM70, LASP1, PFN1, COA1, YWHAG, NDUFS2, TRIP10, FABP5, CANX, MUSTN1, GCSH, DBI, TLN2, MRPL14, NIPSNAP3A, ADHFE1, HMGCS2, TRMT10C, ATP1A1, RPL13, SLC25A6, MTCH2, MRPS34, MRPS14, PFKL, ALDH7A1, APOC3, DCN, PGM5, RPS3A, LRRC39, SYNCRIP, CAVIN4, TOMM22, HSP90AB1, DHTKD1, DIABLO, SEC22B, LTF, ACO2, ECHDC1, APOA4, ATP5MJ, SYNJ2BP, COL14A1, BLVRB, KPNA4, TNPO1, UTRN, PHKG1, MAVS, TNNT1, CAPNS1, TNNI1, RAB2A, TXNRD2, ACADS, SDHAF2, GADD45GIP1, CHCHD10, TACO1, PMPCA, MT-ND4, COX6B1, SLIRP, SERPINB6, MRPS6, ANXA1, DUSP3, RPL12, ISCA2, PRKAR2A, NACA, NDUFV1, ERAP1, IDH2, TCAP, AIFM1, XIRP2, ATP5F1C, MRPL52, VWF, SOD1, MMAB, CLU, LYPLA1, RPS15A, SMTNL1, TSFM, DAP3, LGALS1, BCAM, ETFDH, MECR, ATP5MG, ITGB1, ALDH9A1, GLIPR2, ME3, MYH9, THNSL1, GPT2, PNPT1, HTRA2, NMNAT3, TMEM65, NLRX1, NDUFS3, MIX23, HINT1, LYPLAL1, ARL6IP5, NDUFS6, MTDH, APOD, TIMM21, ACP1, PLEC, HSPB6, RPS27, LMOD3, BCKDHB, RPS19, CSRP3, NDUFS8, TXN2, NAPA, MRPL49, EHD2, COX20, PCBP1, DLST, RRAS2, USP14, MALSU1, DNAJC30, FARSA, TMEM143, COX6C, DLAT, TUBB, DLD, SDHD, SMPX, TPM3, AUH, NEXN, GNAS, RTN4, MYO18A, STXBP3, COX8A, CNN1, TXN, NDUFB4, MRM3, ALDH4A1, ATAD3A, ABHD16A, COL18A1, TIMM13, MYH1, CAMK2D, KARS1, ACTN4, COQ7, CDH13, ATAD3B, ANXA11, OXSM, PRXL2A, CALD1, JCHAIN, MB, SGCG, PDLIM7, TWF2, SUOX, IVD, NDUFS5, MFN1, HK1, MT-CO3, APOA1, STIM1, ESYT2, PRDX3, IMPA2
